Paper: PMC11594017
Gene lists read by software from the paper's tables and supplementary files (Rummagene). Names were converted to human gene symbols, whatever the organism studied; row order is not kept.

Column: ijms-25-12074.nxml-Table_1-Gene_Name
Genes (19): ALKBH5 BCAS2 BUD31 CWF19L2 DAZAP1 DAZL FBXO24 METTL16 METTL3 MORF4L1 PTBP1 PTBP2 RBM5 SPO11 SRSF10 SRSF2 TDRD6 UHRF1 UPF2
